Paper: PMC7250911
Source: Rummagene, which extracts columns of genes from supplementary tables. Genes are given as human symbols even where the study used another organism, and not in the table's order.

Column: 41392_2020_170_MOESM2_ESM.xlsx-Suppl_Table_1-Unnamed_12
Caption: To gain further insight into the molecular link between p**1**  Supplementary Tables
Genes (919): A4GALT, AASS, ABCG2, ABLIM1, ACAA2, ACKR3, ACSS1, ACTA1, ACTA2, ACTBL2, ACTG1, ADAMTS1, ADAMTS15, ADAMTS17, ADAMTS7, ADCY1, ADCY5, ADGRA2, ADGRG5, ADGRL2, AEBP1, AFP, AFTPH, AGR2, AGR3, AHNAK, AKAP12, AKR1C3, AKR7A3, ALDH3A1, ALDOC, ALOX15, ALPG, ALX1, AMBP, AMIGO2, AMOT, ANKRD1, ANKRD11, ANO1, ANTXRL, ANXA1, ANXA3, AOC2, APAF1, APH1B, APOC1, APOE, APOLD1, ARHGAP28, ARHGAP29, ARHGAP33, ARHGAP35, ARID3A, ARID5A, ARID5B, ARMCX1, ARNT2, ARRB1, ARRDC4, ARSH, ART5, AS3MT, ASIC1, ASPNAT, ASRGL1, ASS1, ATF3, ATP11A, ATP2A3, ATP2B1, ATP2B4, ATP6V1E2, BAG3, BAMBI, BATF3, BCAS2, BCHE, BDH1, BEX4, BHLHE41, BICC1, BIVM-ERCC5, BMF, BMX, BNIP3, BNIP3L, BRCC3, BRICD5, BTG1, C12orf56, C12orf75, C17orf107, C1QTNF3, C3orf52, C7orf25, C8orf48, C9orf152, CA12, CA2, CACHD1, CACNA2D1, CACNB3, CAMK1, CAMKK1, CAPG, CAPN5, CASKIN1, CASP7, CAVIN2, CBX5, CCDC110, CCDC127, CCL28, CCL5, CCN1, CCN2, CD4, CD59, CD68, CDC42EP1, CDC42EP4, CDH12, CDH2, CDH6, CDK6, CDKN2C, CDON, CDS1, CEACAM19, CEBPA, CELF2, CERS1, CES3, CGNL1, CHFR, CHST3, CIB2, CILP, CISH, CKB, CKMT1A, CLDN16, CLDN9, CLIC2, CLIC3, CLMB, CMC4, CMPK2, CNN3, CNTN1, COA6, COL12A1, COL1A2, COL23A1, COL26A1, COL27A1, COL2A1, COL6A1, COL9A3, COLGALT2, COPS7A, COQ8A, CPEB4, CPLX1, CPM, CPNE7, CPS1, CRABP2, CRACR2A, CREB5, CRTC1, CSPG4, CSRP1, CST6, CT55, CT83, CTHRC1, CTNND2, CUZD1, CXCL1, CXCL10, CXCL3, CXCL8, CYBRD1, CYFIP2, CYGB, CYP26B1, CYP27A1, CYP27B1, CYP2J2, DAB2IP, DACH1, DCDC2, DCLK2, DDN, DDX53, DDX60, DENND2B, DGCR6, DGKE, DGKH, DHRS2, DHRSX, DIPK1B, DIRAS1, DIXDC1, DLC1, DLL1, DMAC2L, DMTN, DNAJA4, DNASE1L2, DNM1, DOK7, DPPA2, DRC10, DSC3, DTNA, DTX4, DUSP1, DUSP2, DUSP26, DUSP8, DUSP9, ECE1, EDN1, EDN2, EEPD1, EFHD2, EFNA2, EGF, EGFL7, EGR1, EHF, EIF5AL1, ELK3, ELOVL2, EML4, EMX2, ENDOU, ENOX2, ENTREP2, EOMES, EPHB3, EPHX1, ERBB4, ERP27, ERVMER34-1, ESPN, ETNK2, EVC, EVPL, EXD3, EYA1, EYA2, EYA4, F2R, F2RL3, FAAH2, FAM111A, FAM111B, FAM124A, FAM131A, FAM133A, FAM20C, FAM229A, FAM241A, FAM24B, FANCF, FAS, FBLN1, FBP1, FBXO2, FBXO43, FBXO6, FGD6, FGF12, FGF19, FILIP1, FJX1, FLII, FLRT3, FLVCR2, FMR1NB, FN3KRP, FNDC11, FNDC5, FOLH1, FOLR1, FOXA1, FRG2, FRG2B, FSCN1, FSTL1, FUT3, FUZ, FXYD5, FYN, FZD7, G0S2, GAA, GAL, GALNT12, GAS6, GASK1A, GATA4, GBP1, GDF15, GDPD5, GJA1, GJB2, GJB3, GLB1L2, GLIPR1, GLS2, GLYR1, GNA14, GNB3, GNG2, GPC3, GPC4, GPM6B, GPR153, GPRC5A, GPRIN3, GPSM1, GRAMD2A, GRAMD4, GSE1, GSTA1, GSTA4, GSTM2, GSTO2, GTSF1, H1-0, H1-2, H2AC6, H2BC5, H3C2, H4C8, H6PD, HAS3, HBA1, HBA2, HBE1, HBEGF, HCLS1, HELZ2, HES2, HHIPL1, HIC1, HIVEP2, HMGA2, HOXA11, HOXA3, HOXA9, HPD, HPN, HPSE, HSD11B1L, HSD11B2, HSPB8, HTRA3, ICAM1, IER3, IFI6, IFIH1, IFIT1, IFIT2, IFIT3, IFNL1, IFT70A, IGDCC4, IGF2BP3, IGFBP3, IGFBP6, IGSF3, IKBIP, IL17RB, IL1R2, IL23A, IL27RA, IL32, IL6R, INA, INAVA, IQCJ-SCHIP1, ISG15, ITGA4, ITGA5, ITGB6, ITGB8, ITIH5, ITM2C, ITPK1, ITPKB, JAG2, JUND, KCNH3, KCNJ12, KCNJ5, KCNK15, KCNMB3, KCNRG, KCNS3, KCTD1, KCTD12, KCTD17, KIF5B, KIFC3, KISS1R, KLHDC10, KLHDC9, KLHL13, KLHL30, KLHL33, KLHL35, KLHL5, KREMEN2, KRT17, KRT23, KRT5, KRT80, KRTAP2-3, KRTCAP3, KYAT1, LACC1, LAMA3, LAMB1, LAMC2, LEAP2, LEMD1, LGALS3BP, LGR5, LHFPL6, LHPP, LHX2, LIMD2, LINGO1, LIPG, LMO1, LONRF3, LOX, LOXL2, LPAR5, LRCH2, LRFN3, LRRC23, LRRC49, LRRC56, LRRTM4, LTBP1, LURAP1L, LXN, LY6E, LYPD1, LYPD6, LYPD6B, LYSET, M1AP, MACF1, MAGEA1, MAGEA10, MAGEA4, MAGEA8, MAGEB1, MAGEB2, MAGEC1, MAGEC2, MAGED4, MAGED4B, MAGEH1, MAGI1, MAL, MAMDC4, MAML2, MAN2A1, MAP1A, MAP1LC3A, MAP1S, MAP2, MAP2K5, MAP3K8, MAP3K9, MAPRE3, MBNL2, MBOAT2, MC1R, MDFI, MED13L, MED19, MEF2B, MEGF6, MEIS1, MFGE8, MFSD2A, MFSD6L, MISP, MITF, MKLN1, MKX, MLXIPL, MMP24, MOCOS, MSLN, MSRB3, MSX1, MTCP1, MXRA5, MYO7B, NAB1, NALF2, NAPRT, NBL1, NCALD, NCKAP5, NCR3LG1, NCS1, NEFH, NEK11, NELL2, NEXMIF, NFE2, NFIB, NICN1, NID2, NKD2, NLRP1, NLRP2, NOC4L, NOL4L, NOPCHAP1, NOTCH1, NPB, NPDC1, NPIPB5, NPIPB6, NPR1, NPR2, NPR3, NPW, NR3C2, NRARP, NRG4, NRGN, NRIP3, NT5C, NT5M, NTF3, NTN4, NTSR1, NUAK1, NUDT17, NUDT7, NUPR1, OAF, OASL, OBSCN, OCA2, OGFR, OPRK1, OR2A7, OR8G5, OSBPL5, OTUD1, P2RX5, P2RY6, P3H2, P3H3, P4HTM, PADI3, PAGE2, PALD1, PALM, PAM, PANX2, PAQR4, PARP10, PASK, PCDH1, PCDHB13, PCDHB14, PCDHB16, PCDHB8, PCDHGA11, PCDHGA4, PCDHGA8, PCDHGB7, PCSK5, PCSK9, PDCL2, PDGFRL, PDLIM7, PDX1, PDZD2, PEDS1-UBE2V1, PEG10, PELI2, PEX39, PFKP, PGAP4, PGBD5, PHF7, PHLDA1, PHLDA2, PHLDA3, PHLDB2, PI3, PIK3C2A, PIP4P2, PKIA, PKN1, PKN3, PLA2G3, PLA2G4F, PLAU, PLCB3, PLCE1, PLCH2, PLD6, PLEC, PLEKHA4, PLEKHG4, PLEKHG4B, PLK2, PLLP, PLOD2, PLPP3, PNMA8A, PNMT, POLR3B, POMC, POMT1, POTEM, POU6F1, PPAN-P2RY11, PPARGC1A, PPM1M, PPP1R3G, PPTC7, PRICKLE2, PRIMA1, PRKCH, PROK2, PRR15, PRRX2, PRSS1, PRSS12, PRTFDC1, PSD3, PSEN2, PTPRS, PTPRU, PXDC1, PXDN, PZP, QRICH2, RAB11FIP4, RAB3B, RAB3IL1, RABL2B, RAC3, RAET1L, RAMP1, RAMP2, RAPGEFL1, RASD1, RASGEF1A, RASGEF1C, RASSF6, RASSF9, RBMS2, RBP2, RBP4, RBP5, RBPMS, RCAN3, RCCD1, RECK, REEP3, RFLNA, RGS16, RIGI, RIMS4, RIN1, RINL, RIPOR3, RIPPLY3, RLN2, RNASE1, RND3, RNF113A, RNF157, ROR2, RPL13, RPP25, RPRM, RSAD1, RSAD2, RSKR, RTL10, RTL5, RTN4R, RXRA, S100A1, S100A10, S100A14, S100A4, S100A9, SACK1E, SAGE1, SAMD15, SAMD4A, SCD, SCEL, SCML1, SCN1A, SCNN1G, SDK1, SDK2, SDR42E1, SDSL, SELENOM, SEMA3A, SEMA3C, SEMA3D, SEMA6C, SERPINA1, SERPINA5, SERPINB9, SERPINE1, SFN, SH3GL2, SH3GL3, SH3YL1, SHF, SHISA3, SHISA9, SHPK, SIK1, SLC12A4, SLC12A7, SLC13A3, SLC15A1, SLC16A2, SLC16A3, SLC16A6, SLC1A1, SLC1A3, SLC29A3, SLC2A1, SLC35G2, SLC41A2, SLC43A1, SLC43A2, SLC45A3, SLC68A1, SLC6A12, SLC6A6, SLC7A8, SLC9A2, SLC9A3, SLC9A7, SLCO2B1, SLCO4A1, SLPI, SMAD6, SMIM24, SMKR1, SMOC2, SMOX, SMYD3, SNCA, SNCG, SNED1, SOBP, SOCS1, SORD, SORL1, SOSTDC1, SOWAHB, SOWAHD, SOX18, SOX7, SPARC, SPDYC, SPMIP4, SPOCK1, SPP1, SPSB1, SPX, SRMS, SRPX, SSBP2, STAC2, STAC3, STAT5B, STAT6, STMN3, STS, STX19, SUDS3, SULF2, SUSD2, SV2A, SVIL, SYCE1L, SYNE2, SYNE4, SYNGR1, SYT11, SYT17, TAF9B, TAGLN, TAOK3, TAPBPL, TAS2R5, TASOR, TBC1D16, TBC1D9, TCEA3, TCL1B, TCTN2, TEN1, TENM1, TENM3, TENT5B, TESC, TFAP2E, TFPI, TFPI2, TGFB1I1, TGIF2-RAB5IF, THAP10, THBS1, THBS4, TIMP1, TMCC3, TMEM117, TMEM121, TMEM165, TMEM250, TMEM45B, TMEM47, TMEM87B, TMSB15A, TMSB4X, TMT1A, TMTC2, TMX2, TNC, TNFAIP2, TNFRSF10C, TNFRSF12A, TNFRSF18, TNFRSF19, TNIK, TNKS2, TNNC1, TNNT1, TOGARAM1, TOR4A, TPM1, TPPP, TRHDE, TRIM66, TRIM7, TRPA1, TRPS1, TSC22D3, TSHZ1, TSPAN2, TTC21B, TTLL7, TTYH2, TUBA8, TUBB4A, TXNIP, TYMP, UCK1, UCP1, UGT3A1, UGT3A2, UNC13D, UPK3B, VCX3A, VCX3B, VGLL1, VPS37D, VSNL1, WASF3, WDTC1, WLS, WNT3A, WNT7B, WNT9A, YJEFN3, YPEL5, YY2, ZC3H12C, ZCCHC12, ZDHHC1, ZFP3, ZMIZ1, ZNF10, ZNF135, ZNF208, ZNF257, ZNF423, ZNF449, ZNF467, ZNF488, ZNF490, ZNF556, ZNF580, ZNF608, ZNF619, ZP3
